Paper: PMC3812039
Source: Rummagene, which extracts columns of genes from supplementary tables. Genes are given as human symbols even where the study used another organism, and not in the table's order.

Column: pone.0078614.nxml--Gene
Caption: in ≥4 cohorts, while only 21 genes were differentially expressed across all five cohorts (**Tables 4**)  Differentially expressed genes between EGFR/KRAS mutation groups in ≥4 of five Affymetrix adenocarcinoma cohortsISG20ITPR3KCNK5 *KIAA0319L *KIAA0494KIAA0495KIAA1033 *KRASLDLRAP1 *LRRC31MANBAMEAF6 *MMP15MTPAPMYST1NAT15NBPF10NFYC *NIPAL3PDSS1PEF1PER3PIGV *PIK3IP1PPCSPPFIBP2PPIFPRDM4PYROXD1RAPGEF5RFK
Genes (28): ETV5, COL21A1, ELN, FAAH, CAMTA1, AHR, ACSF2, CTNNBIP1, BAG1, AGFG1, TMEM243, BLVRA, FAM184A, CADPS2, RUSF1, FGF13, EFHC2, APOH, ENC1, FGG, FGGY, ENTPD4, ARMCX6, ARSD, CLDN10, DDX21, DNAJC9, ADCY9

Column: pone.0078614.nxml--Gene_1
Genes (23): PER3, KRAS, PPCS, PDSS1, RFK, PPIF, RAPGEF5, LRRC31, ITPR3, NAA60, PRDM4, PIK3IP1, NBPF10, NIPAL3, PYROXD1, EFCAB14, PEF1, MMP15, KAT8, MANBA, MTPAP, PPFIBP2, ISG20

Column: pone.0078614.s008.xlsx-Table_S3-Table_S3_Genes_consistently_differentially_expressed_between_EGFR-mutated_KRAS-mutated_EGFRwt_KRASwt_tumors_in_four_out_of_five_Affymetrix_data_sets
Caption: while only 21 genes were differentially expressed across all five cohorts (Tables 4 and **S3**)  Differentially expressed genes between mutation groups across at least four gene expression cohorts. (XLSX)  Click here for additional data file
Genes (92): GALNT10, ID1, FGG, HMOX2, ADCY9, LDLRAP1, NIPSNAP2, KIAA0319L, ENC1, DDX21, MRM2, EGFR, FAAH, CADPS2, DUSP4, APOH, LRRC31, RFK, EIPR1, KRAS, GUSB, PPIF, AGFG1, WASHC4, HMGCL, FGGY, SUSD4, IFT140, TRIM38, ADGRF5, TRAPPC3, AHR, RUSF1, BAG1, KCNK5, CLDN10, EFCAB14, HIP1, TMEM243, EFHC2, FGF13, ENTPD4, COL21A1, STK24, ARMCX6, PPCS, PIK3IP1, WLS, SLC15A2, GTF2E2, PPFIBP2, ISG20, NBPF10, ITPR3, ETV5, PRDM4, MANBA, MEAF6, RAPGEF5, TXNRD1, WRN, PEF1, FAM184A, UBE2D4, KAT8, ACSF2, PER3, PYROXD1, RPS6KA1, SPRED2, TNFRSF10B, NFYC, PDSS1, CTNNBIP1, THUMPD1, PIGV, DNAJC9, DDAH1, HYI, GGA2, CAMTA1, NIPAL3, NAA60, HLA-DMA, MMP15, ARSD, MTPAP, RNASE1, ELOA, ELN, SNX13, BLVRA
